Source: Rummagene, which extracts columns of genes from supplementary tables. Genes are given as human symbols even where the study used another organism, and not in the table's order.

Genes (11): ETS1 CTCF EBF1 IRF1 TF PAX5 ERG STAT1 RUNX1 BATF RUNX3
Column: 41467_2025_64227_MOESM7_ESM.xlsx-SD6-Unnamed_1

Paper: PMC12528484
